Paper: PMC4488885
Source: Rummagene, which extracts columns of genes from supplementary tables. Genes are given as human symbols even where the study used another organism, and not in the table's order.

Column: srep10566.pdf-0-Unnamed_0; srep10566.pdf-0-Unnamed_1
Genes (21): MIER1, COG6, HECW2, ZNF507, NIN, DNAH3, SYNRG, PSD3, HLA-DPA1, SUPT20H, FAT4, ADH1B, CHD9, SCNN1G, MTUS1, SRRM2, BTN3A3, PTGIS, ABCC6, ENPP1, IDS
